Gene lists read by software from the paper's tables and supplementary files (Rummagene). Names were converted to human gene symbols, whatever the organism studied; row order is not kept.

Genes (7): ULK4 CSNK1G3 HIVEP3 MAP4 PSMD5 MOV10 CSK
Column: fped-05-00285.nxml--Locus
Caption: In **2**  Novel SNPs linked to elevated BPs identified through GWASHIVEP3CSNK1G3PSMD5MAP4MOV10ULK4CSK

Genes (5): ADRB1 CAMK1D NEDD4L YEATS4 ADRB2
Column: fped-05-00285.nxml--Associated_gene_single-nucleotide_polymorphisms
Caption: In **2**  Novel SNPs linked to elevated BPs identified through GWASHIVEP3CSNK1G3PSMD5MAP4MOV10ULK4CSK

Paper: PMC5786744
